Paper: PMC6295223
Gene lists read by software from the paper's tables and supplementary files (Rummagene). Names were converted to human gene symbols, whatever the organism studied; row order is not kept.

Column: v1.xml-Table_2-Kinases_1
Genes (5): ITK, LRRK2, MAPK10, NTRK1, PAK1
